Paper: PMC9533573
Gene lists read by software from the paper's tables and supplementary files (Rummagene). Names were converted to human gene symbols, whatever the organism studied; row order is not kept.

Column: main.nxml--Mix
Caption: as the sole precursor were designed as the reference mixtures (F1 and F5 in **Table 3**)  Mixture proportion of AAS concretesBFS (kg/m3)F1F2F3F4F5F6F7F8
Genes (6): ATP5PF, F2, F3, F5, F7, F8
